Paper: PMC7717992
Gene lists read by software from the paper's tables and supplementary files (Rummagene). Names were converted to human gene symbols, whatever the organism studied; row order is not kept.

Column: Data_Sheet_1.docx-2-Clusterd
Caption: hydrolysis of carbohydrates from lupin, i.e., raffinose (RAF); stachyose (STA) and sucrose (SUC) (cf **Supplementary Figure S1**)  Click here for additional data file
Genes (6): C3, C4A, C5, C6, C7, C2
